Gene lists read by software from the paper's tables and supplementary files (Rummagene). Names were converted to human gene symbols, whatever the organism studied; row order is not kept.

Genes (127): RPS21, FAU, PLP2, TOMM7, SEC61G, PDE4DIP, CISH, RPL21, SNRPE, RPL34, UPF2, RPL41, CD2, ORMDL2, TMEM258, IFITM2, RPS28, MT1X, LSM7, ATP5F1E, C12orf57, RPL23A, ATP5MJ, SUB1, SNRPD2, TMSB4X, UBL5, RPL26, PTMA, RPL31, MRPL33, RPS15A, RPL36A, NDUFC1, RPS4Y1, S100A8, IFITM3, RESF1, H4C3, RPL38, NCF1, RPL36, GLIPR2, RGCC, TSC22D3, ROMO1, TMA7, BLOC1S1, LGALS1, CXCR4, RPL9, NDUFA13, RPL35A, RPLP1, RPS25, RPL36AL, ATP5MF, PTTG1, COTL1, KLF6, COX7C, MRPL51, SOCS1, MIF, TESC, COX6C, POLR2I, MZT2A, CKLF, FOS, SERF2, NDUFS5, PCBP1, METRNL, RPS26, COX6B1, SLIRP, RBX1, RPS27, TMSB10, SNRPG, HCST, NDUFB3, POLR2L, SEM1, MT2A, XCL1, ATP5ME, ATP5MK, COMMD6, RPL35, SEC62, CXCR3, IFI27L2, R3HDM2, NDUFB1, COX17, S100A11, CAPG, RPS29, S100A6, OST4, COX5B, UQCR11, CRIP1, TRMT112, NCF4, RPL37A, UQCR10, RPL37, COX7A2, RPL30, ATP5PF, TXN, NDUFA3, NDUFA1, STK17A, CD52, RGS1, RPL22, RPL39, ELOB, NICOL1, RPS27L, NDUFB2, COPS9, RPS24
Column: CTM2-15-e70198-s001.xlsx-CD4Tcm-AH_vs_L-AH_HIGH-gene

Genes (121): GIMAP5, NOP10, UQCR11, RPL38, NDUFC1, UBL5, EOMES, IL32, CCL4L2, RPS28, MDFIC, ABI3, ELOB, CCDC85B, ATP5MF, MAPKAPK3, SNRPE, LSM7, PTMS, ARPC5L, NCR3, GZMK, RPS21, MIF, GZMA, CCL4, PLEK, ATP5MJ, DNAJB4, IFI27L2, SNRPD1, BANF1, TMA7, S100A11, COX5B, RPS27L, TUBB, SEC61G, GADD45G, S100A8, SEC62, SLIRP, ATP5MK, ATP5PF, HCST, TNFSF14, DBI, ORMDL2, NDUFB2, ATP5ME, NME2, MRPL51, IFNG, RNF213, RPL37A, CSF1, DYNLL1, GZMH, TMEM258, S100A4, CARD16, RPL37, CEBPD, RPL41, RHOB, UQCR10, RPL35, PIM1, PCBP1, RPL36A, RPS29, PA2G4, RPL36, TMSB10, PMAIP1, LTA, PLEKHF1, SDF2L1, PPP1CA, RPS27, SAMHD1, NDUFA13, MT-ATP8, PSME1, PTPRCAP, RPL35A, ACTB, TXN, ROMO1, NHERF1, NICOL1, BCL2L1, NDUFB1, COX6B1, ATP5F1E, COX17, RPL34, CKLF, COPS9, FABP5, CISH, ATF3, MVP, GIMAP7, POLR2L, CISD3, H2AC19, RPS26, NDUFA3, RPL39, PSME2, H4C3, CD320, NDUFA1, HSPA8, CAP1, S100A6, CTSC, PFN1, NKG7, PTPN6
Column: CTM2-15-e70198-s001.xlsx-CD4Tcm-AH_vs_AC-AH_HIG-gene

Genes (131): RORA, TNFSF13B, LEPROTL1, SATB1, PTGER4, REL, FYB1, SLC2A3, MT-CO3, TTC39C, RGS10, TCF7, RELB, SPOCK2, MT-CO2, ZNF331, HBP1, CCNI, VAMP2, HIF1A, CD44, LUC7L3, SLC4A7, TXNIP, MYBL1, HLA-B, CLK1, H1-10, PDE4B, PFKFB3, SUSD3, DNAJB1, ZFP36L2, AREG, HLA-A, SARAF, GPSM3, YPEL5, MYLIP, NAP1L1, STK4, DYNLT1, RSF1, IL7R, LDHB, DDX3Y, HSP90AB1, CLDND1, CITED2, MCL1, CCNH, RGS2, PDE4D, TNFAIP3, TNFRSF25, ARHGAP15, B2M, SF3B1, MCUB, BAZ1A, DDX5, SRGN, CD96, HLA-C, ITK, HLA-DQB1, PNRC1, DUSP2, BTG1, TSPYL2, RSRP1, EPB41, CLEC2D, PPDPF, CUTA, JAML, TENT5C, YPEL3, EML4, RGCC, PDE3B, CDKN1B, EGR1, FOSB, CD74, LGALS3, UCP2, CREM, IL2, ITM2B, MT-ND4, UBE2S, RBM25, GPR171, NR3C1, REEP3, LIMD2, MAL, CD55, HMGB2, NR4A2, HSPA1A, MT-ND1, KMT2E, MT-ATP6, MED30, MT-ND4L, CSRNP1, SAMSN1, RCAN3, HLA-E, IL10RA, PBXIP1, PIK3IP1, MT-ND2, ODF2L, CNBP, CXCR4, SH2D2A, SNRK, MT-CO1, NR4A1, PABPC1, TSC22D3, MT-CYB, ERN1, GPR183, CYTIP, ATP2B1, ABTB1, MMP24OS
Column: CTM2-15-e70198-s001.xlsx-CD4Tcm-AC_vs_AH-AC_HIG-gene

Genes (102): SOCS1, CEBPD, R3HDM2, HSPA1B, IRF2, PMAIP1, CXCL2, YWHAH, FAM53C, GZMB, SRSF7, NLRP3, DDIT3, ZFP36, PTMA, MAPK1, RPL9, H3-3B, MIF, JUN, EOMES, TAGAP, NFKBIA, CCL4L2, COG2, ETS1, ATP5MF, EGR1, FGR, IER2, AREG, PRF1, VIM, C1orf162, S100PBP, HSP90AA1, PPP1R15A, KLF6, CLIC3, MYADM, TMIGD2, CITED2, CDK2AP2, IRF1, FOSB, KLRD1, ADGRE5, CRIP1, UBB, H4C3, RPS4Y1, RGS1, ARRDC3, KLRK1, ATP5F1E, EIF4A2, TMX4, RPL22L1, DUSP1, ICAM1, GADD45B, DDIT4, IFFO2, KLF2, FOS, CXCR4, CCL3L1, TSC22D3, RASGEF1B, GIMAP7, TXNIP, RPL41, SDF2L1, NUCB2, COPS9, RPS27, ATF3, CMC1, NFKBIZ, TMEM258, KLRB1, BHLHE40, BTG2, DUSP6, TNFAIP3, JUNB, TMSB10, HSPA5, CXCL3, PPP1R14B, RPS26, PPIB, IFITM3, PCBP1, CXXC5, CD69, IER3, ATP5MK, TMA7, RESF1, POLR2L, DUSP2
Column: CTM2-15-e70198-s003.xlsx-NK-AH_vs_L-AH_high-gene

Genes (273): OAZ1, NFE2L2, ZBTB16, MARCHF3, ELOVL5, FAM107B, ZFAND5, TRAF4, METRNL, BRD2, DNTTIP2, GCH1, G3BP2, KPNA2, UBE2A, SLBP, GBE1, CHMP1B, MT-ATP6, HSPA1A, NINJ1, LAPTM4A, TSC22D2, AHSA1, PLIN2, PPP1R2, ISCA1, MT-ND4, HSPA6, PIM2, KMT2E, RANBP2, SLC7A5, HLA-DPB1, HSPE1, ELL2, INSIG1, CHD4, HIF1A, MYH9, MKNK2, IRF2BP2, MT-CO3, HLA-E, PTGER4, EGR1, ARHGDIB, DNAJB1, ARF4, CHD1, SRGN, CDKN2C, DDX6, BAZ1A, PDE4D, SKIL, ERN1, PTGES3, CTSW, IDI1, HELB, CYLD, RBM22, COPA, ABHD3, TAMALIN, NARF, H2AZ1, SLC2A3, JMY, ISG20, MORF4L2, YES1, ANKRD37, ISG15, MIDEAS, CCDC107, HLA-DRB1, PNPLA8, CEMIP2, ZFAND2A, FNDC3B, VPS37B, HOOK2, YPEL5, DNAJB6, DENND4A, CST7, FASLG, RGS2, MT-CYB, CACYBP, FLNA, CYTIP, SIRAL2, HSPD1, SELENOK, SERTAD1, MOB3A, EHD1, UBE2B, RNF139, SLC25A3, STIP1, UBALD2, MT2A, VIM, CHORDC1, RALGAPA1, SKP1, TC2N, RAB8B, GLA, BCL3, SOD1, CD55, B3GNT7, CLIC3, FTH1, SERPINH1, DBF4, LDHA, HLA-C, RBM38, KLRC4, ARL4A, XCL2, ZBTB1, TLE1, LEPROTL1, PER1, EZR, FAM177A1, JMJD6, ARF6, IFRD1, GZMA, ETV3, SIAH2, UBC, EIF4A3, JUND, TNFSF14, CYP51A1, NFIL3, UTRN, POLR2A, NR4A3, TAP1, CNOT6L, EIF5, BPGM, ZNF184, CGAS, CNOT2, DOK2, CCNH, KBTBD2, SAMSN1, GBP2, RBBP8, MXD1, DNAJA1, DDX3Y, HLA-DQB1, HSPH1, NDUFS5, DDX24, RELB, LITAF, FKBP4, HSPA4, PAIP1, BZW1, SQSTM1, CD81, TENT4B, PLEKHO1, SLC38A1, POLR1F, PDE4B, UBE2S, GABARAPL1, CBX4, TNFRSF1B, PFKFB3, DEDD2, MAP2K3, RNF168, MAP1LC3B, UPP1, CREM, CCT4, ZNF331, NOCT, SURF4, LMNA, CLEC2B, EOLA1, NAF1, IDS, BTG1, RELT, RGCC, EML4, MT-CO1, MAFF, KDM6B, GPR35, KRT86, NR4A2, MCL1, TGIF1, ZC3HAV1, TENT5C, CLK1, PRR7, TGFB1, CDKN1A, RHOF, MAT2A, H2AX, EMD, NUFIP2, BCAS2, STARD7, TUBB4B, PIK3IP1, CD74, NXT1, BAG3, SRSF2, FOSL2, SARAF, NKRF, GTPBP1, PGK1, SPOCK2, SPTY2D1, SCX, HLA-F, TUBA4A, HLA-B, HLA-A, RIPK2, TOPORS, DHRS3, PABPC1, MRPS6, HSPB1, ZFP36L2, NFAT5, PDE7A, RUNX3, CXCR4, REL, HMGCS1, ETF1, PAF1, USP36, CD83, CD44, MAP1LC3A, ARG2, SYAP1, S100A10, LMNB1, ATP1B3, SC5D, HES4, HBP1, PIK3R1, PIM3
Column: CTM2-15-e70198-s003.xlsx-NK-AC_vs_AH-AC_high-gene

Genes (102): KLRD1, KLF2, ATF3, TSC22D3, TRAF3IP3, PCBP1, ATP5MK, GIMAP7, LIF, SIGLEC7, IER3, CITED2, RPL34, CDK2AP2, PPP1R15A, ATP5PF, CD320, RASGEF1B, CCDC85B, CCL3L1, ICAM2, NDUFA3, C1orf162, ATP5MF, EOMES, POLR2L, RPS26, SPRY2, HSPA5, GADD45B, RPS29, RPS27, XCL1, RESF1, TXNIP, NUCB2, SRSF7, RPS28, RPL36, FGR, XBP1, BTG2, IER2, NDUFB1, FOS, CCL4L2, NFKBIA, DAD1, DDIT3, CXXC5, ARRDC3, MIF, NME2, YWHAH, PPP1R14B, IFITM3, TMA7, IRF1, CXCL3, KLF6, TMX4, CXCL2, BCO2, H4C3, SDF2L1, ZFP36, UBB, ATP5F1E, NFKBIZ, H3-3B, RPS21, ARL14EP, RGS1, H1-4, GNLY, RPL38, PLEKHF1, COPS9, RPL36A, PTPN6, SELENOS, PPIB, CSF2, TNF, GTF3A, CD69, ARPC5L, COX7C, IFNG, HSPA1B, RPL37A, RPL41, NME1, MT-ND3, ATP5ME, JUN, RPL37, TMEM258, DUSP6, TRAF1, DUSP5, DUSP1
Column: CTM2-15-e70198-s003.xlsx-NK-AH_vs_AC-AH_high-gene

Genes (58): ZFYVE9, WDTC1, PTPN14, TMEM41B, CD109, ZNF493, STAB1, DLAT, AKT1, STMN2, AMMECR1L, IFITM10, NPR2, LRRN3, HSPE1, HAUS8, ZNHIT6, C1orf216, S100A8, MCM10, UNG, USF3, KCNE5, PHLDB2, FKBP11, TLCD4, PAMR1, PABIR3, USP1, MRPS5, IGLON5, UFM1, BTBD2, NCS1, CERK, PPP1R13L, TRAPPC3, CA5B, GLOD4, AGBL5, RPS26, SLC36A1, XRN2, LIN54, DDX27, TNFRSF4, MIEF1, UNC45A, EXOC6B, CBX8, SELP, TYW3, RTCA, CRLF1, NUS1, SAMM50, AFTPH, AMDHD2
Column: CTM2-15-e70198-s004.xlsx-Myofibroblast_C1_NOTCH3-AH-gene

Genes (284): TUBB4B, TUBA1C, SLC25A5, SLCO2A1, PPP1R15B, FAM110D, SRP9, RPL35, CCN3, EIF4A1, FTSJ3, IMPDH2, RPS29, KIF2A, PHC2, CD200, HLA-DPA1, HMBOX1, P4HB, INPP5A, CAVIN3, INSIG1, HBP1, SPRY1, STK38L, TBC1D23, ADGRG1, PRKCI, ADISSP, HNRNPF, EIF3L, PGM5, JUND, INSR, TOMM5, PTP4A3, STIP1, HSPA8, UBE4A, VEGFC, TMX3, PA2G4, GPAT2, MMADHC, MTA1, MRPS6, RPS27A, RPL36, SERPINH1, RPL37, RNF145, H2AZ1, C11orf96, RPS28, RPS3, FGR, GJA1, MPZL2, EGR1, NOVA2, CCT7, ROMO1, GMPS, RRP12, BRD7, YWHAH, GRAMD1A, PLPP5, RPL41, FOSL2, FJX1, RNASEH2C, ENTPD1, TMEM54, SNAI1, SRM, EIF2B3, GABRD, HSPA1B, THBD, FAP, SLC2A3, CYCS, GNG10, EEF2, PNP, CYSLTR1, RPS21, LYN, NCKAP5L, C1QBP, ADAMTS9, COL15A1, SLCO4A1, CA2, HRH1, TVP23B, PACS2, S100A9, MAP1S, FOSB, RASAL3, CALCRL, PSMD2, TUBA1B, CD81, DNAJB1, SPARC, MIDN, CEMIP2, PCDH1, ILF2, RETREG2, EFNB2, ZFP36, SEC61A1, C14orf119, SDF2L1, NFKB1, AURKAIP1, CMIP, CTSC, HSPA1A, DIPK2B, HLA-DRB1, LUC7L, LDHA, ASPH, CCT5, BCL3, ARID5A, WNK1, IGFBP3, UBALD2, NARF, RPLP0, GAPDH, NRARP, VWF, RPL39, TSC22D3, IVNS1ABP, KLF2, ADAMTS4, BTG2, GFOD1, NNMT, HSPH1, HSPA5, GNA11, RPS26, HES1, NDUFS7, LSM7, PET100, RFTN1, JDP2, RPL38, CDA, ARPC1B, YBX3, CDK2AP1, MLEC, USP7, HLA-DRB5, MDH1, JUN, LCN6, SAMM50, LPCAT2, H4C3, POLR2L, PABPC1, MIA3, TSPAN13, MRPL52, BAG3, RPS17, DLL4, ALDOA, HSPD1, TCF15, ABL2, RPL34, ATP5ME, NPM1, DGUOK, AGFG1, ADGRL4, SOCS1, SPARCL1, ASRGL1, SOX18, PCBP1, RPSA, A2M, TUBA4A, IPO7, PLAUR, UTP20, RPS2, RBM38, NME2, PRDX3, MCL1, SELENOK, ARHGDIA, NAMPT, MYC, HSP90AB1, NFIL3, RPL30, PINK1, NDUFB1, NR4A1, RAN, TERF2, SOX12, TAMALIN, ITGB4, DUSP5, CDKN1A, JUNB, RPS5, CDK2AP2, SHISA5, NME1, MRPL3, RPL37A, SEMA6D, TUBB, MTA3, DNAJA1, RPL21, RPL22L1, FBXO3, EEF1B2, HES4, NAA38, TOMM40L, NR4A2, ATF3, DUS1L, SNRPF, FOS, PIM3, APEX1, RPL36A, DUSP1, ZNF207, F8, KLF4, RPL35A, SLC3A2, SELENON, OSBPL3, PRCC, IER2, TFDP1, TNPO1, CHCHD7, DNPEP, SMARCB1, HSPE1, HLA-DRA, RPL9, PLVAP, MOSMO, HADH, RPLP1, PLSCR1, RPS13, CSRP2, HLA-DQA1, GIT1, HSP90AA1, USP8, RPUSD1, RPS27, ARHGAP4, NCOR2, S100A8, FAM167B, RPL10A
Column: CTM2-15-e70198-s006.xlsx-PortalVeinECs_C1-AHvsL-AH_high-gene

Genes (395): NXT1, ASXL1, TM4SF18, LY6E, PPIG, SDE2, RBM3, DDX24, IFI16, KBTBD2, PMAIP1, MYO1E, LIMCH1, CLEC2B, VWA1, EPHX1, MX1, SERTAD3, MT-CO2, B3GNT5, IER5L, BNIP3L, ITGB5, CX3CL1, AMOTL2, CETP, MAFF, HERC5, CLEC3B, ABCG1, IFIT1, SOCS3, LGALS3, YPEL2, CCN2, TSHZ2, SELE, NEDD9, CDC42SE2, STC2, DLL1, SRSF3, AFF4, MYL6, MT-ND5, ATP6V1G1, RBM25, PML, NFIB, NRP1, RALGDS, CNKSR3, CAVIN2, CNOT6L, MT-ND4, CD36, ETS1, HLA-C, MATN2, CALD1, SCML1, CLK1, SARAF, PCF11, BCL2L11, GAS6, SERTAD1, HLA-DMA, APLN, SAMD9L, ENG, NR2F1, HLA-DPB1, RSRC2, IFI44L, ACAP2, ABHD6, CEBPD, JUP, CTNND1, REV3L, FAM241A, EIF5, NFE2L2, MT-ATP8, MYADM, COL8A1, IGFBP4, PRSS23, KMT2E, CTSO, CSRNP1, HLA-E, PALMD, RIGI, ARL13B, RELB, CDC42EP5, MT-ND3, CTSL, MARCKS, TCIM, GPM6A, P2RY8, QPCT, LAMA4, LPAR6, IGFBP5, SLC30A7, SPARCL1, CREM, NEURL1B, TMEM88, ETFB, UBB, CD74, RBP7, IKBIP, MCF2L, LEF1, FCGRT, INTS6, MT-ATP6, MT-ND1, EPC1, METRNL, IRF1, PPP1R15A, HLA-F, IGFBP7, UBE2H, CTSD, FMO2, ODF2L, TFPI, DUSP6, TCEAL9, JMJD6, DYNLT1, MGLL, MT-ND2, TSPAN12, MAN1A1, JMJD1C, LNX1, TNFAIP3, TSPAN15, LXN, HIC1, RGCC, OASL, KIAA1217, GPCPD1, BMP4, ADM, ULBP2, MYO6, TMBIM4, KLF10, ARID4B, SOD2, HOOK2, MT-CO3, NOCT, TMEM140, PTPRE, TNFRSF10D, CCDC80, DCP1A, ANP32B, RSF1, EIF1, MYL9, CDH13, DAB2, TNFSF10, EIF4A2, ARHGAP18, RRN3, B2M, VWF, CA2, CDC42EP3, PLEKHO2, HLA-B, PSMB9, IVNS1ABP, TXNIP, MARCHF3, BHLHE40, APOLD1, OSBPL1A, SMAD7, AKAP12, CHMP5, DIS3, ARL6IP1, HNRNPA0, CCNL1, SUB1, DNAJB1, HTRA1, EHD4, ZFYVE21, CYSTM1, LEPROTL1, TMEM70, FABP5, MAP1LC3B, MPZL2, RGS16, CCDC50, LAYN, PPP1R35, MYL12A, UBXN4, CDKN1B, IP6K2, HSP90AB1, IFIT3, XAF1, HMGB2, RAB5A, CCL14, BDKRB2, YBX3, SRSF2, SRSF5, COL4A2, ANXA1, CFH, ZFAND2A, SLC25A25, HSPH1, SLC40A1, ZC3HAV1, ITPRIP, UBE2S, CD300LG, CPD, NDRG1, SEPTIN7, CBX4, ANGPT2, TCF4, MYO10, BAZ1A, ID2, ARL5B, ARHGAP29, MT-CYB, CARD16, TSPAN5, GCC2, MAFB, ICAM1, TSC22D1, DNASE1L3, RSRP1, PLAT, UGCG, IFRD1, BEX3, NNMT, NPC2, SERPINE1, MYLIP, FN1, VKORC1, WWTR1, CXCL3, MAP3K8, ITSN2, RBBP6, JUNB, DENND3, NASP, EMP1, STC1, CTSZ, OAS2, PPFIBP1, SLC38A2, DUSP23, CFAP20, IL3RA, SPRY1, LATS2, ZNF521, SH3BP5, LOXL2, CCL2, SQSTM1, LGALS1, LOX, TSC22D2, LAMB1, KHDRBS3, DNAJB4, CDKN1C, PLIN2, ISG15, HERC1, PDK4, ARIH1, CTSH, HBEGF, P3H2, RBM39, EPSTI1, PLPP1, UPP1, OAS3, TMEM150C, ANGPTL4, IFI6, MT-ND4L, ZFP36L2, GBP4, ELF1, HLA-DRB5, RASA4, ZMYM5, ITGA6, CIMAP1B, RHEB, FOSL2, RAB4B, RND1, TOP1, BST2, ATF4, GPR146, VCAM1, SLC29A1, HLA-A, MT-CO1, GOLPH3, VEGFA, CA4, TMEM205, BAZ2B, IER5, PCDH12, FOXC1, EEA1, ITM2A, WSB1, MGP, TSPAN4, TMSB4X, NCOA7, F2RL3, SOX7, GBP1, CDKN1A, LMNA, ARRDC3, AKR1C3, H2AX, LRP5, NR4A1, THBS1, DDX3X, UBC, PDE4B, CCN1, H1-10, UVRAG, ABHD5, SMC4, NRP2, H3-3B, FOXO1, SNAI1, SLC10A6, IFI27, TOPORS, PLAAT3, TP53BP2, MCTP1, NECTIN2, CAV1, PMEPA1, SYNM, FUS, BTN3A3, IRF2BP2, COL4A1, FERMT2, PPP1R10, SIAH1, FABP4, CKS2, REX1BD
Column: CTM2-15-e70198-s006.xlsx-PortalVeinECs_C1-ACvsAH-AC_high-gene

Genes (269): INAFM1, INMT, LYPD2, CDK2AP2, CDKN1A, CEBPD, GIT1, RPL37, COX7B, RPS5, NDUFB3, P4HB, NSF, RPSA, YBX1, AAAS, RPL35, PTGDS, ADAMTS9, ROMO1, PDLIM3, SLC25A6, BCCIP, MAN1C1, ELOB, BMS1, RPS17, PSMB3, GTF2A1, HIPK2, RPS28, MCTP1, RPL39, PNP, CD59, SNRPD2, RPL4, RPL35A, SLCO2A1, PIK3C2A, KAT2B, POLR2L, NFIL3, ZDHHC20, RPS29, SELE, KMT2C, VWF, GLRX3, CALR, DEPP1, CYC1, MID1, ACTB, ATP5MC3, YKT6, RPL36, LIFR, HDAC6, NIFK, NTMT1, CDK2AP1, KLHDC10, HLA-DRB1, DLC1, ABL2, SPRY1, ANXA6, THAP4, OST4, PLAC8, MYBBP1A, RPL3, C1orf21, CCNI, AFG3L2, ATP5F1E, RSPO3, PLSCR1, RPS2, FAM107A, RAB3C, TUBB, SLC25A25, ACTL6A, KLF6, FABP5, KATNA1, ENG, PRCP, TRIOBP, FOSL2, RPS18, HSPA5, TOMM7, TAF10, ECSIT, TSPAN13, SAA1, AHR, UQCRQ, PABPC1, RPS21, GOLM1, PPIC, NES, SMAD2, HSPA8, STIP1, SPARC, VWA1, DAZAP1, EEF1B2, NNMT, S100A9, IRF2BPL, TOMM5, TUBA1B, MTCH1, WASHC1, EGR1, PET100, RBP7, MON1B, NT5C2, RIPOR3, IL6, KLF4, MAZ, SOX4, GHITM, CCT8, KCTD3, RPL36A, TSPAN9, OSGEP, BBLN, GJA1, RNF185, GNA14, SCP2, C2CD4B, PHC2, LTC4S, ARID5A, FCN3, ACTN1, TMA7, RPS6, PISD, RPLP0, HSPA1A, LIMS2, MAN1A2, NDUFAF8, RPL9, FOXC1, IL1R1, SC5D, LIPG, MANF, NICOL1, IGF2, PINK1, MRPL33, PKHD1L1, PLSCR4, SRM, DTYMK, S100A6, NDUFA3, CAT, FKBP1A, RBM3, ACKR1, GRK2, TAGLN, NEK7, FAM110D, PCDH17, PDIA4, ANXA2, NDUFB1, TMEM258, SOCS2, SYCE1L, ALYREF, NAMPT, LGALS3, RPLP2, POSTN, KLF2, SDCBP, TNFAIP1, SLC2A3, RPL41, PRICKLE1, ATP5MG, CDK9, S100A11, MLEC, HIF1A, CHD3, UQCR11, TXNDC17, ACP5, RPL22L1, GBE1, ZFP36, ALPL, GNL3, RPL34, RAB11A, CXCL2, SDF2L1, TRAFD1, RPS27, SELENON, RPL27, ARPC1B, HSPG2, STARD3NL, ATF7IP2, CHKB, SERPINB1, G0S2, RNF145, ENO1, NAPRT, TJAP1, HERC2, MIF, ATF3, GNA11, ACSL4, RPL21, CTSC, TIMP1, MYC, ACKR3, TXNDC5, ATP5MF, DUSP23, CAVIN3, CWC22, EXT1, NME2, ILF2, RPL37A, NFYB, RPLP1, NCOA7, PCBP1, SLC29A1, GAPDH, FGB, H4C3, GNB1, TXNIP, ATP5ME, RPS26, GSN, HSP90B1, APRT, RHOU, ABCF2, S100A8, RELL1, BCR
Column: CTM2-15-e70198-s008.xlsx-PortalVeinECs_C2-AHvsL-AH_high-gene

Genes (373): PLA1A, SASH1, IRF1, TSHZ2, ADGRL4, SLCO2A1, ZBTB20, SPNS2, ISLR, DUSP23, PECAM1, DNM3, RSRP1, CHD1, HAPSTR1, TJP2, FOSL1, SELE, MT-ND2, TOP1, FAM241A, SNAI1, BZW2, VAMP2, CAV2, ZFP36L2, RAMP3, MT-CO2, CLU, DUSP6, H2AX, NUAK1, LMCD1, MYOF, REV3L, NDRG1, IFI44L, ITGA5, PTMA, ITGB4, DNAJB4, ADGRG6, MAP3K8, IGFBP2, PLAT, ATP2B1, TNFSF10, EPAS1, ITM2A, NRP2, OAS1, BOC, CKS2, MARCKS, SMAD1, TNFRSF10B, SPTBN1, ANP32B, MT-ND5, NEDD9, HLA-DOA, PPP1R15A, MARCHF3, GBP1, HLA-DQB1, TMSB4X, PDE2A, MT-ND4L, CAVIN1, ADAMTS18, EPHX1, ICAM1, MAOA, SNRK, TCIM, TMBIM4, S100A10, CD83, SQSTM1, INTS6, AHNAK, MYO5A, GALNT15, DDX3X, OASL, MCUB, THBS1, PLIN2, ZYX, CFH, EIF4A2, FOXO1, MET, ITM2B, SEPTIN6, H3-3B, SH3BGRL2, VCAM1, ARL6IP1, CCL14, JUNB, MAFF, OLFM1, MGST3, JMJD1C, ELL2, CALM2, CAV1, NR4A2, IFI16, KCTD12, CCN1, LAMA4, CTSH, HLA-F, LHX6, NOSTRIN, CRIP2, ACTB, TSPAN4, PLCB4, ZC3H12A, SPHK1, HLA-B, WWTR1, MTDH, TXNIP, GJA1, PTPRE, MYADM, NFATC2, RBP5, SHANK3, PPP1R2, UGCG, ENTPD1, HNRNPDL, CTSC, ABCB1, NASP, LRRFIP1, LYST, RBBP6, YPEL2, BAZ2B, BTG1, CD200, TSC22D1, RALGAPA2, FILIP1L, RGS2, EMCN, CSRNP1, DIPK2B, CCN2, ARID5B, TESC, RAB11A, LMNA, ZNF521, HLA-DMA, CD55, MYO1B, GBP2, KMT2E, IGFBP7, ANGPT2, FRY, HLA-DPA1, ZFP36L1, SELP, PER1, EBF1, MCTP1, VWA1, CALD1, MGST2, ISG15, CITED2, RFX2, TCF4, BMP2, HLA-DRB1, INSIG1, C21orf91, TPD52L1, CPXM2, HLA-DRA, CDC42EP3, MT-ND4, ARHGAP29, SEMA4A, HLA-A, KLF10, GNAQ, TGFBR2, ETS2, BMP4, ARHGAP18, IGFBP4, METRNL, ENG, HBEGF, DOC2B, STK17A, PKP4, MAFB, SRSF5, TACSTD2, PHLDA1, HLA-E, BDKRB2, SOD2, EFEMP1, GPCPD1, IRF9, MALL, CNN3, LRRC1, MPZL2, DUSP2, ATF4, SFPQ, BAALC, THBD, PDLIM4, ITGA6, GSN, MGLL, HELZ2, CX3CL1, B2M, HMGB2, TUBB4B, H3-3A, HTRA1, HLA-DRB5, COL15A1, CDH13, TAMALIN, IVNS1ABP, ZC3HAV1, GGT5, FABP5, GUK1, VIM, XAF1, EPB41L3, SORBS2, MX1, NFKBIA, TSC22D2, N4BP2L2, HLA-C, IFI6, MGP, MSN, CADM3, SERTAD1, NPC2, LDLR, UAP1, PLEKHO1, PLVAP, MT-CYB, EIF1, ACTG1, SPARCL1, IFI27, EMP1, TSPAN5, GLIS3, HIPK3, HAPLN3, TLL1, MYL9, ANXA1, NRP1, COL4A1, RORA, EFHD2, NEURL1B, MYL12A, UBC, FLNA, AP1S2, KRT222, TMEM14C, CDKN1C, MCL1, HLA-DQA1, CNTNAP3B, SERPINE1, CYB5A, USP12, IQCJ-SCHIP1, NR4A1, UPP1, ANXA2, SPRY1, EIF5, TNFAIP3, CUL3, NR2F1, CXCL3, IFRD1, PDK4, TAGLN2, DSTN, ZNF385D, MYLK, ABL2, MYH9, LGALS3, PPP1R10, CAVIN2, SWAP70, HSP90AB1, SNED1, DLC1, CNBP, DNASE1L3, CCNL1, MAP1LC3B, CLIC4, EPC1, DDX3Y, FABP4, TNFRSF10D, MYO1E, C6orf141, CD74, PMP22, GPRC5A, MT-ATP6, MT-ND3, LRRC8C, RGS16, SLC38A2, SHROOM4, NECTIN2, WSB1, LY6E, PALMD, KLF9, FUS, DENND3, COL4A2, MMRN1, UBE2S, HLA-DPB1, ASXL1, CLIC1, TMEM273, EGR2, NNMT, SIK2, PMAIP1, CCL2, CST3, ACKR1, GPM6A, RASA4, MRTFB, IER5, MT-ND1, UBE3A, NAP1L1, RBP7, VWF, RGCC, HLA-DQA2, APOLD1
Column: CTM2-15-e70198-s008.xlsx-PortalVeinECs_C2-ACvsAH-AC_high-gene

Paper: PMC11746962
